Paper: PMC10224077
Gene lists read by software from the paper's tables and supplementary files (Rummagene). Names were converted to human gene symbols, whatever the organism studied; row order is not kept.

Column: nutrients-15-02257.nxml--Names
Caption: 72 °C for 30 s. The sequences of the used primers are listed in **Table 1**  The names and sequences of the genes/primers used in RT-qPCR analysisForwardP53BAXiNOSCaspase-3CytcBCL2GSTP1GLRXGPX4NF-kBSOD1SOD2TXNSIRT1POLG2TFAMATP5F1BAKT1AKT2AKT3GADPH
Genes (17): GSTP1 AKT1 NFKB1 GLRX TP53 ATP5F1B SIRT1 SOD1 AKT2 BCL2 TFAM AKT3 BAX SOD2 GPX4 POLG2 TXN
